Source: Rummagene, which extracts columns of genes from supplementary tables. Genes are given as human symbols even where the study used another organism, and not in the table's order.

Genes (9): IL6, CYP2E1, GAPDH, UGT1A1, CYP1A2, UGT1A9, IL10, SULT1A1, SULT2A1
Column: KBIE_A_2079255_SM8264.doc-0-
Caption: Supplemental Material  Click here for additional data file

Paper: PMC9275971
